Paper: PMC10923060
Gene lists read by software from the paper's tables and supplementary files (Rummagene). Names were converted to human gene symbols, whatever the organism studied; row order is not kept.

Column: v319.xml-Table_2-Name_ofAntibody
Genes (7): AGPAT1 AGPAT2 AGPAT4 GPAT3 LPCAT1 LPCAT4 PLA2G6
